Paper: PMC4762427
Source: Rummagene, which extracts columns of genes from supplementary tables. Genes are given as human symbols even where the study used another organism, and not in the table's order.

Column: supp_30.4.421_SuppTableS6.xlsx-Heat_map-Gene
Caption: Supplemental Material
Genes (10): NKX2-1 TIAM1 INHBA TBX1 PBX1 DACH1 OTX1 RARB FOXD3 VEGFA

Column: supp_30.4.421_SuppTableS5.xlsx-Endo_vs_HUES64-test_id; supp_30.4.421_SuppTableS5.xlsx-Endo_vs_HUES64-gene_id; supp_30.4.421_SuppTableS5.xlsx-Endo_vs_HUES64-gene; supp_30.4.421_SuppTableS5.xlsx-Ecto_vs_HUES64-test_id; supp_30.4.421_SuppTableS5.xlsx-Ecto_vs_HUES64-gene_id; and 5 more
Caption: Supplemental Material
Genes (670): PSMD2 BCL11B TP53AIP1 RPIA RGSL1 NKAIN1 RAN BATF3 CAMKK1 CDC42EP4 CDK5RAP3 SYT5 ERBB2 POLR3E SCARF1 AHNAK PIK3C2G VWA5B2 SLC41A2 SMAD2 ZBTB3 BMP15 AMBRA1 CDC14B BORCS6 YY1 PRRG4 VAMP2 APAF1 GLIS2 AARS2 PRKG1 IKZF3 ALKAL2 CCL3 LRATD1 GALK1 CSMD2 CETN2 AHCYL1 CAMTA2 LMO1 SLC37A4 INCA1 SHISAL2B ZNF385D NEDD4L SLC2A1 CENATAC EDN2 PRKAG3 RUSC2 DHDDS COL6A6 LZTS2 PSMC5 MGRN1 LYRM2 RAB38 WRAP53 WT1 KCNN1 CAMTA1 LDHD KLHL12 CENPM THAP12 LLPH FAM13B TTPAL EPOR VEGFA GLMN PZP OR2A12 DDI2 SLC25A29 SMARCD2 PAXIP1 FABP7 MSI2 CBL QSER1 CDH1 NPAS2 PCSK7 TRIM34 HOXD9 ATP1A4 SAFB2 TRAPPC4 HMGN2 EYA3 PRKACA PAQR9 ZBTB8B WARS1 ARTN DDAH2 HJURP UNK ZNHIT3 TMEM53 SLC25A34 FOXD3 NCOR2 RPS18 NEUROG1 RPL23A TEDDM1 CLASP1 FAM9A CBX4 RERE RNF167 MAP2K7 ZNF423 RNF26 ELOVL3 SAMD1 DAXX WNT3 CSH2 ATG13 TBC1D8 EVX2 SLC23A2 PGAP3 ATP6V0E1 USP13 WDR86 ADCY6 RECK ADIPOR1 PRSS3 GMEB1 KIAA0040 MYT1L NYNRIN GIGYF1 FEZF2 EPS8L2 PNRC2 CCDC107 FKBP10 TOMM6 PPP3CB MPIG6B LMX1B FER EIF2B5 TNFAIP2 SDK2 NT5DC3 DCAF8 TMBIM4 ATP1A2 CCNI ZNF219 SUPT6H DRC5 SMPDL3A ELAPOR1 NDRG2 NEUROG2 KLHL10 HES7 ICAM2 ACAD9 CHST11 H3-3B MTA2 SLC3A2 ST6GAL2 HSP90AB1 SLC45A1 CLIP1 DNAH17 ATP6V1A ENPP7 PGC SLC43A2 CBX2 TMCC3 LSM2 CACNA1C HARBI1 CEACAM1 S1PR2 PRKRA SDR39U1 CYP2A13 ECE2 OTX1 TMEM223 EEA1 PDXK MED13 SLC29A1 DHX15 MYO19 LGI1 HNF4A KIF2C OR2A2 KIAA1328 CXCL14 RPL31 RGL3 ZNF367 PRICKLE4 DAB1 ITGB4 ACOT11 ASPDH TMEM205 SLF2 ALOX15B DPP6 SLC25A5 PBX1 ACP1 SLC25A11 MSRA SPNS2 PCOLCE2 RUSF1 RNASE8 EHBP1 NKIRAS2 CAMK2N2 PFN1 EIF2AK1 ERGIC1 SNAPC2 SLC7A1 PIGW RPS25 LRCH4 ITGAD TBC1D3B BLMH CDR2 SMYD4 CCDC42 NECTIN1 VPS11 KDM4B ELF4 MLN ZHX3 CTNNA1 TALDO1 DOCK3 NSL1 TFAP4 KIF1C NFATC3 GADL1 ANKS1B DDX23 VPS52 DNMT1 TBC1D4 CYB5R1 FMOD POLR2G CA8 PLXNC1 SLC5A9 PFDN6 TMEM179B PKNOX2 KCNIP1 WNT6 CEP15 GRAP2 ALG3 EEF2K DES ERC2 FEZ1 TUT1 MYBBP1A SURF4 FKBP5 DSTYK WNT10A PAFAH1B2 TSPAN18 CD72 MOSPD3 DDX42 MSI1 RPA1 NEK8 SOFU1 MAPKAP1 JOSD2 STIP1 SREK1IP1 NFE2L1 FBXO15 WFS1 CEBPA COX6A2 UBE2R2 CNOT4 STK38 PCOLCE PLEKHM2 SEMA4G CTXN1 TFR2 ALK PEA15 SEMA4A ATF7IP BTG2 PPP2R2C IGSF1 TULP1 SFXN3 PLCG1 KCNJ5 CCDC66 SLC28A2 CASQ1 PTPN1 SULT2A1 EMSY SLC7A6OS LIN28A RIPOR2 GBF1 DGKK WNT8A H4C8 AURKB HSPA1A TMEM82 HOXD10 PPM1D TMEM80 TOP1 TMEM107 RRP1B DYDC2 KCNJ1 CRX HYOU1 SMTNL2 DKK1 TAGLN CNR2 SRL NXF1 MACROH2A2 MED13L TMEM151B TNNT1 JUP C11orf96 TTYH2 CDH3 BTN3A2 NME5 SURF1 SH3BP4 REXO1 NUP210 NF1 GOSR1 NR5A2 TAF12 CCDC124 NCBP3 PLPPR2 DCD HMCN1 HABP4 TP53 MDN1 CHN2 XKR6 MRPL43 TRIM5 ABCF3 PDE4A FAM168A OR2A25 SREBF2 PRKCB ERN1 PLA2G15 MFRP CADPS MSH5 NOX4 TPRX1 PIK3R4 CSH1 WSCD2 STX5 ADGRL1 DCLK1 COL19A1 IRX5 DNAH2 AP2M1 GH2 ODAD3 CCL4 CCDC159 PXN GLI2 RPAP2 DACH1 EPAS1 CBLN3 FRS3 CSTB ITGAE PRKCE TAPBP CACNA1A MRPL4 NSDHL LACRT PMS2 GUCY2D SIT1 CLIP4 PROCA1 PARP16 RAB34 BRD3 CYBRD1 CHD2 PI4K2B NUB1 TPM2 BCORL1 RGL2 TIMM44 SMAD6 ENTHD1 LRRC4B OR2A5 B3GALT4 CNTROB FBXO24 FRA10AC1 LY6G6C PKP2 SRSF10 ATP6V0B RILP MGMT PAX8 SLC25A43 CDC37 COMMD6 EEF1G NKX2-1 MRPL47 DYDC1 DNAI2 PLS1 NDUFB5 GRB7 PML FLRT1 DHX34 HOXD11 FGFR1 RAB3D PRPF8 IPO13 TTN PPP1R12C LEMD2 DPH2 FCN1 CCN1 LOXL1 TAF6L PCDH1 ASF1B FTSJ3 PPIAL4C MEX3A RPL38 MCAM HIVEP3 CCDC9 STOML1 KHNYN RAB7A RBBP5 AHDC1 WNT9B PJVK HS3ST3B1 SPAG7 RNASE7 SURF2 FKBP7 TRIM6-TRIM34 NAA50 PER1 KEL NSD3 ZNF843 RERGL USP32 ALX3 CBX8 FOXR1 MYO10 SH3YL1 AIMP2 JARID2 TYK2 TLCD1 A2M ACTL6B TNN CLIC1 B4GALT2 TRPV5 TRIM22 TRPC1 CA9 PPP2R5A ARMH1 ELAVL1 GGT6 HBG2 ATP1B1 THUMPD2 ESRP2 RNF214 STX2 TEX14 ZCCHC4 CXADR ZMYM4 IP6K3 CLPB GGNBP2 SLC35B2 KLF16 PRDM6 CNTN2 CYP2S1 ARMC5 SLC6A4 AIFM2 H3-3A CPVL WDR46 PDZD7 RARB REXO4 NBPF1 ZNRF1 CEACAM8 PTPRH PXT1 IL1RAPL1 RABIF DEAF1 MN1 ITPR3 EFNB3 ANOS1 TFEB USP49 DNPEP DSCAML1 SPEG PLBD1 UHRF1 PGS1 GULP1 ADAMTS13 DUOX1 FRMD6 LETM2 TNNI3 PLA2G1B TGFB1I1 EML3 LRMDA RIPOR3 ZNF185 RPL26L1 WDR74 SLC25A47 CPSF4L PDSS2 ENO3 DRD2 ANXA7 NFKBIE ANKRD6 UNC13D CREB1 DDAH1 PRMT7 ARHGEF40 SLC7A6 TIAM1 HOXD12 SREBF1 WDR20 SLC5A5 SIRT4 SLC5A2 FHOD3 PITX3 C5AR1 TTC9C OR2A14 USP2 TMEM81 ALKBH3 ST3GAL3 LRRC8E HSPA1L HOXD8 FGR CYP2F1 DNAJC7 SLC6A11 IGDCC3 SOBP TLN1 CYP27A1 FIP1L1 USF3 KCTD20 FOXL2 TRAF4 PLEKHA3 ZBTB22 WDR5 TNFRSF13C ATP8B3 RND1 HMGB4 LMNA FAM151A SIPA1L3 PPIAL4G VARS1 SIDT2 SHF CACNB3 GNB2 HOXD13 NBPF14 MACROD1 ZBTB8A COPZ2 SRCIN1 SSPN MBNL3 TOM1L2

Column: supp_30.4.421_SuppTableS5.xlsx-Clustering-gene
Caption: Supplemental Material
Genes (652): SLC25A47 COMMD6 IPO13 RAB7A ALKAL2 RAN CHN2 ADGRL1 PJVK LMO1 NKIRAS2 VPS11 DAXX BATF3 TOMM6 PPP1R12C SURF4 DAB1 C5AR1 TRIM22 SLC7A6 ATP6V0E1 CHD2 GALK1 GRAP2 DNAJC7 NUP210 PLPPR2 GUCY2D PKNOX2 VWA5B2 SLC25A29 ARMC5 CPVL PDZD7 CTNNA1 RBBP5 WDR5 XKR6 TTC9C AIMP2 ELF4 USP13 MED13 SH3BP4 DUOX1 DOCK3 PDXK PXT1 ST6GAL2 SLC35B2 RAB34 MAPKAP1 RPL38 ITGAE AHNAK ZBTB3 QSER1 WNT3 RGL3 PRKG1 TSPAN18 SLC41A2 TPM2 UBE2R2 ZNF219 INCA1 ZBTB22 NBPF14 TOM1L2 SLC25A11 TNNT1 SPEG ATP6V1A SH3YL1 RABIF LOXL1 TALDO1 PZP NSDHL PIGW TRAF4 DSTYK FGR GLMN TLN1 TMEM81 RRP1B CNTN2 ZNF367 POLR2G NPAS2 ABCF3 TRAPPC4 ZNRF1 REXO1 CYP2F1 ASPDH DNAI2 TMCC3 ACOT11 NF1 TGFB1I1 SREK1IP1 WDR20 PRDM6 PPIAL4G SLC37A4 SLC6A4 CYB5R1 DSCAML1 DGKK BCORL1 HMGN2 CLASP1 BLMH MRPL4 USP32 WFS1 FTSJ3 CYP2S1 NME5 LRRC8E PITX3 SREBF2 MACROH2A2 FRS3 NR5A2 MSI2 CSMD2 A2M CXCL14 NUB1 CEACAM8 AHCYL1 CADPS PSMD2 SOFU1 PRRG4 TMEM82 SULT2A1 MN1 FKBP10 RNF167 RIPOR3 PRMT7 PXN CBL HNF4A SLC28A2 BRD3 TMEM179B ANKS1B EHBP1 GMEB1 CREB1 CLIP4 ZBTB8B TFEB ALK WNT6 ASF1B ELAPOR1 DACH1 ECE2 RPIA CCDC66 KIAA1328 RPL23A MPIG6B GNB2 CD72 ATP1B1 GIGYF1 ZHX3 ADIPOR1 TMBIM4 ANOS1 BTN3A2 RPL31 PSMC5 LRMDA ACP1 LYRM2 TFAP4 LLPH PER1 NKX2-1 WRAP53 EEF1G NAA50 SLC5A9 ALG3 DDAH1 TEDDM1 SNAPC2 ZNF185 PROCA1 PTPN1 HSPA1L MED13L CCDC9 DCAF8 DCLK1 DNAH17 ESRP2 ELAVL1 CACNA1A COPZ2 CBLN3 VPS52 PAFAH1B2 B3GALT4 NSD3 PPP3CB GGT6 HSPA1A PCDH1 SRSF10 TUT1 KLHL10 NDRG2 TIMM44 PRICKLE4 PAX8 HARBI1 ARMH1 MACROD1 GOSR1 SMARCD2 SEMA4A MYO10 NDUFB5 SLC43A2 H3-3B NOX4 SMTNL2 AIFM2 PLBD1 C11orf96 ATP8B3 ELOVL3 CCNI ERC2 KLHL12 ERBB2 CA9 RUSC2 NCBP3 PBX1 SPAG7 ATP6V0B NEUROG2 CDC42EP4 EPS8L2 MRPL43 TIAM1 PGC HES7 CAMK2N2 RAB3D SMAD2 IGDCC3 EDN2 PI4K2B HOXD11 SLC25A34 CHST11 NSL1 NYNRIN SDK2 TPRX1 LRATD1 PLCG1 PRPF8 PGS1 TBC1D4 DNAH2 EEF2K TTYH2 DPH2 KCNJ1 SLC5A5 STK38 MCAM DNPEP SIPA1L3 PPP2R5A CLIP1 MTA2 FAM151A ZBTB8A ALX3 PIK3C2G THAP12 DKK1 CDK5RAP3 NFE2L1 SHF SLC2A1 EML3 KIAA0040 AMBRA1 FLRT1 CCDC159 SLC3A2 IL1RAPL1 MSI1 NXF1 RNASE7 LRRC4B DHX15 CBX8 FKBP7 GADL1 HMGB4 TMEM53 PCOLCE2 ARTN SLC6A11 RNF214 ERN1 SPNS2 PLEKHM2 PMS2 MGMT UNC13D CDR2 CCL3 KCNJ5 ACAD9 STOML1 MBNL3 MOSPD3 KCTD20 TAPBP PRKCB SHISAL2B NEDD4L CCDC124 DDX42 SLC25A43 LDHD FOXR1 SMAD6 UNK SLC7A1 ENPP7 PML COL19A1 PNRC2 SRCIN1 KIF2C HOXD12 EIF2B5 FABP7 SDR39U1 USF3 FBXO15 TMEM107 SLC25A5 TMEM151B CCN1 DDAH2 H4C8 TMEM223 POLR3E DRD2 TOP1 SIRT4 USP49 MRPL47 ODAD3 CYP2A13 CYBRD1 CEBPA EIF2AK1 RGL2 IRX5 DES AURKB OTX1 RPAP2 EYA3 CASQ1 SLC7A6OS USP2 TRIM34 DNMT1 PLEKHA3 GULP1 PRKAG3 GBF1 SLF2 HSP90AB1 NBPF1 SLC23A2 LMNA CENATAC RERE ZNF843 RILP WDR46 PAQR9 PPP2R2C CAMTA1 TNFRSF13C TP53AIP1 APAF1 ATF7IP CBX2 PPM1D TMEM80 CSH2 MYBBP1A LY6G6C NEK8 VEGFA TNN ACTL6B CETN2 ATP1A4 TEX14 ANKRD6 FGFR1 FEZF2 RNF26 AARS2 DDI2 PLA2G15 SEMA4G FAM13B AHDC1 SLC29A1 ATP1A2 BCL11B CEP15 WSCD2 ATG13 IKZF3 TLCD1 LMX1B PKP2 RND1 KEL ZNF423 SOBP CSTB DHDDS PRKRA B4GALT2 GGNBP2 MDN1 PTPRH SURF2 SCARF1 MYT1L ARHGEF40 HMCN1 CCDC42 FBXO24 ZCCHC4 GLI2 RERGL ZMYM4 SLC45A1 WDR86 SSPN MYO19 CEACAM1 FKBP5 VARS1 DPP6 CACNA1C ITGB4 TULP1 MSH5 TYK2 ITPR3 MSRA DRC5 DEAF1 ENO3 IGSF1 SLC5A2 HS3ST3B1 ZNF385D TAF6L CXADR MFRP CENPM REXO4 GH2 WARS1 PLXNC1 TMEM205 HYOU1 CDC37 EMSY NECTIN1 UHRF1 PLS1 PAXIP1 PCSK7 JOSD2 EEA1 RIPOR2 AP2M1 YY1 CDH3 S1PR2 CRX PARP16 CTXN1 LGI1 STX5 HBG2 HOXD13 IP6K3 NKAIN1 RECK TRIM5 CA8 PDSS2 KCNIP1 SURF1 FHOD3 FRA10AC1 ADAMTS13 PFN1 H3-3A PEA15 CDC14B FMOD SUPT6H COL6A6 JUP TNNI3 FEZ1 KDM4B PIK3R4 FOXD3 RPL26L1 CAMKK1 JARID2 ALKBH3 ANXA7 WDR74 THUMPD2 SAFB2 BORCS6 MLN ADCY6 STIP1 SREBF1 EPOR SFXN3 MGRN1 PLA2G1B RAB38 RPS18 FIP1L1 TAGLN GLIS2 CAMTA2 ZNHIT3 LIN28A NCOR2 LRCH4 HABP4 FOXL2 CBX4 PDE4A MEX3A DYDC2 MAP2K7 TP53 NT5DC3 SIT1 CLPB EFNB3 CNTROB CCL4 CPSF4L KHNYN HOXD9 SMPDL3A PCOLCE VAMP2 NFATC3 TRPC1 LZTS2 RARB SAMD1 SIDT2 CLIC1 CDH1 CACNB3 TAF12 KLF16 KIF1C RPS25 HOXD8 FER DHX34 TRPV5 FRMD6 ST3GAL3 PRKCE TNFAIP2 GRB7 PRSS3 DYDC1 WNT8A STX2 HOXD10 KCNN1 TFR2 HJURP EPAS1 EVX2 CCDC107 DDX23 ERGIC1 LETM2 SRL CNOT4 ALOX15B OR2A5 HIVEP3 RPA1 CYP27A1 WNT9B FAM168A WT1 TTPAL ICAM2 BTG2 RUSF1 PRKACA NFKBIE PGAP3 NEUROG1 SMYD4 WNT10A SYT5 LSM2 PFDN6 TTN ITGAD TBC1D8 LEMD2
